Source: Rummagene, which extracts columns of genes from supplementary tables. Genes are given as human symbols even where the study used another organism, and not in the table's order.

Genes (8): MYEOV, INHBB, IL7R, MFAP5, DGKI, AP1M2, SORCS2, SIRPA
Column: 41419_2025_8172_MOESM2_ESM.docx-11-GAPDH

Paper: PMC12623820
